Gene lists read by software from the paper's tables and supplementary files (Rummagene). Names were converted to human gene symbols, whatever the organism studied; row order is not kept.

Genes (1863): C1QTNF6 IL17D GRID1 MORC4 UBE2F ATP2B2 TJP2 COL5A1 LMOD1 IFFO2 ADCY3 BET1L OPRL1 RCAN2 WNT9B FRMD4A CGREF1 AFAP1L1 FGD5 ZNF34 SETBP1 RASA3 SHC3 LRRC41 STYXL1 AFAP1L2 PFKFB2 GRAMD4 CSPG4 NOTCH2 RECQL5 RHPN2 TBC1D12 ZNF473 LMBR1L WDR62 HRH1 TYW3 SUSD6 DHRS7B KIF12 ADCY5 SRRM4 PREP MIPEP TIAM2 PRKCZ TRMT9B DNAJB5 EVA1C NREP TET1 NSMCE1 SNAP23 ZXDC CAPN14 OLFML2B DMWD ZCCHC14 PPCDC RPS6KA2 RAP1GAP2 INF2 NXF1 GABRG2 MYH14 PCDHB9 NDUFB2 DSCAML1 DIP2B GBA1 FBXO42 SATL1 NUP210L DGKZ TRIM54 TOB2 PDE4B EML1 CCDC18 ZSCAN5A CFAP54 FAM53B FRZB SLC39A14 PRUNE2 ARRDC1 C1orf21 CCDC85A CFL2 IQANK1 TMEM86B RHOBTB3 FLAD1 LIMD1 GIPC2 RASSF3 KREMEN1 RPL35 SERPINB9 COL11A2 GLTP B3GAT1 ZNF212 PLXNA3 ZC3H18 ADK EIPR1 RHCG TDO2 DMKN ZNF548 PEPD LIN28B DPP9 VWC2 SLC16A1 DNM2 MAGI2 RTKN2 UNC13A DLG3 SH3RF2 DIS3L2 CNNM2 DEF8 FAAH2 NMNAT3 WDR89 PLA2G6 SRCIN1 MAPK11 XKR6 SYDE2 RBBP8 SLC2A1 SLC19A1 SOX8 CFAP68 MED4 TRPM2 CYB5R4 TRAF2 ZNF77 MISFA STAC3 CDK5RAP2 IQCH P2RX5 MTUS2 C4orf33 ELOVL7 RNH1 MPV17 THBS3 FAM78A SHANK2 TMEM170A SLC22A23 RBFOX1 NTMT1 TYW1B H2BC18 JOSD1 PACC1 DNASE1 WDR53 GSR CFAP53 ARMC9 RTN4RL1 SLC24A4 TBC1D1 PCNT MICAL3 ZNF785 C14orf93 CEP164 DOCK5 ACAP3 TMEM120A TRAPPC9 EHBP1L1 POLR1F SHB UQCC5 PTPN12 DLGAP4 PDIA5 PSPH LRIG1 ELMO1 ZSCAN20 LIMK2 ZNF93 ODAD2 LSS INPP5A TBR1 FGF12 RRBP1 ATF7IP2 LRRC43 FAM178B AKR1E2 HSD17B12 STARD13 ARHGAP27 LRRN3 PIP4K2A MAP4K4 BNIP2 RAD54L ALDH4A1 MVK LOXL2 SLC15A2 SEH1L TMEM132D PDE4C TNRC18 RAB36 DNAH3 RPTOR PLCG2 CNKSR1 KLHL42 CCNG1 CABP1 GSG1L MAN2A1 SLC39A8 EXPH5 ATPSCKMT RAD51AP2 DCHS2 C9orf153 EXOSC8 TEX11 ST8SIA5 NDUFV3 TLN2 CARM1 UBE2M PCDHB16 RAB9A PRPF40B RADIL CAST KLHL26 ALAD SPTBN5 INSYN2A QSOX2 PRCD TBC1D8 PHACTR1 KSR1 MOB3A NIPAL2 C9orf40 MYLK3 PRMT5 CHST8 ATG16L1 PRKCE TEX15 SOCS2 SCGB2B2 C16orf95 CCDC97 RRH LPAR1 EEPD1 ZNF423 EPHA10 SMAD3 ZNF846 SMAD7 MYOM2 KCNK12 SP2 ZBED4 FGF2 AFG2B USP35 NEDD1 TXNL4B TEP1 SLC45A4 ZFR2 KCTD21 KATNIP RORA ZFYVE21 GNA12 CCDC88C CD320 PFKFB3 DGKQ GTF3C5 ACTA2 TBC1D7 PPP1R16B BACH2 C19orf47 FNDC3B OGDH PAGR1 MED22 INO80E TMEM182 HS3ST1 PPARA ZNF697 RHEBL1 UNC5B POLM LRRC8D TFEB IMMP2L THEM6 STK10 ABHD3 MAPRE1 LGMN CYP3A43 DHPS TMTC4 ARHGEF7 FUT8 RPH3A NDUFB10 ABCB9 HM13 LMAN2L HDAC4 CORO6 PPP2R1B NOSIP MFHAS1 PPM1N DHCR7 PDSS2 TIGAR TNS1 COX19 TRIM16 ZNF132 DUSP18 FGD6 CREB3L2 PAN2 SNX30 TMEM184B LYPLA1 NSUN6 MAD1L1 TEX22 ZNF280C ZDHHC5 MDGA1 PPP1R11 CACNA1G SLC25A53 PKDCC CDKL1 ZNF487 NUDT22 PIGF DOT1L ZNF778 PLA2G4C MSN SH2B3 DNAAF2 KAZN ASAP1 OR2L3 ALK KCNN2 CCDC142 SVOPL DCDC2C RPAP1 IRAK4 PLXDC1 SYNGR1 TRIM17 DHTKD1 CEP19 TUBGCP6 ZNF143 HS3ST4 ABCA1 PCDH1 CEP131 ZMYM1 MTNAP1 MAP3K9 RTF2 RGS12 ELL NR3C2 MC1R AFG1L KLHL11 CACNA1A DPH3 FBXO34 FLNA RFPL2 ZNF410 DZIP1L TRAK1 COPE UMAD1 ETV6 MCF2L CDC25C L3MBTL1 PCED1A AAAS ABCC10 GALNS CATSPERG PTPRE CORO2B CECR2 DERA BANP PRELID3A RIPK1 NCOR2 TBC1D8B TMEM178A PADI2 NOS1 FTSJ1 NSDHL ZFYVE28 TMEM101 EHMT1 RNF112 CCDC126 LMLN RNFT2 C1orf162 ZNF681 EPG5 PIAS4 IGLON5 STRIP2 GTF2E1 CORIN ME1 WWOX PRKD1 DIRAS3 NFKBIB CDK18 OVOL2 AMBRA1 DPP4 HDAC9 PIK3C2B C1S APBA2 GALNT8 CLCN2 SLC38A12 CAPN15 CROCC KCNK9 BCL10 MARK4 CENPA VASN ZGPAT PEX5L MAPK13 IKBKB NPR2 CACNG3 GOLIM4 MSANTD1 CCDC181 TSPAN9 NSD2 KCNH2 ZBTB5 PHACTR3 HIP1 INSR KIAA0930 GMFG ADCK1 NTN4 PLAT TJAP1 CCNY LRRC9 SCNN1D MYO1D ATP2C2 SPACA6 CDK20 TESC PSMA6 NAXD TBC1D30 RAB40B PRDM15 SEMA6C ANKRD18A GRIK4 PIGT BDKRB2 PARP4 TCF20 FAM20C PLA2R1 TMEM229B PTPRU SH3RF3 TTC9B EHD4 PRKCA ZBTB20 MDGA2 DCLRE1C PYM1 CFAP91 GORASP1 PGAP3 KCTD14 ZNRF1 DHX8 ZNF793 ING5 PNLDC1 TXNDC11 LRRC20 SLC27A1 ZNF546 TTLL11 DGAT2 PINX1 LIMS2 JAKMIP3 AP5B1 TPCN1 NIF3L1 FBRSL1 PPT2 DOCK1 RASSF5 MSI2 SEZ6L ATXN7L2 COA4 SMARCD2 ZSCAN22 ITPR2 RARB ITPKB CCDC77 SLC35F2 ETHE1 AHCY CENPP TMEM74B ACVR1 SFXN5 BDNF EPHA5 FOSL2 THRB WDR59 PDZD2 BAHCC1 RRAS2 C17orf100 KCNJ12 PRKAB1 GABRG3 TBC1D25 ENOX1 ABCA7 PAM DPP3 FARS2 GASK1B NINJ2 DIP2C SLC12A9 RAD51AP1 SLC7A9 TSPAN17 SMIM17 CACNA2D2 ACVR2B ITGA2B TVP23A CNGA4 C5orf15 ADAM19 CYRIA MLLT10 DNA2 ZNF789 GNG7 MMADHC SPNS1 NRXN3 CHD6 CLN8 GARRE1 ZNF862 ZNF135 TEAD1 ASAP2 SFI1 FAM78B TIMM8B SLC41A1 PLEKHG4B ADAMTS3 TEX29 IL12RB2 PIP5KL1 GTPBP3 NWD1 ST8SIA1 CNIH3 HMGB1 MPHOSPH9 BMPER MYOM1 CENPH CDH22 DCSTAMP CRADD AGO2 ZNF852 TEX10 INO80D FDFT1 KDM2B ATG4A GALNT9 CLIP2 RNF215 NMRK1 CIDEA SDF4 IFT81 CLK2 CPNE8 KLHL32 GREB1 ZNF774 ITPK1 TENT4A SBK1 LHPP BCORL1 RAB27A MBP RBFOX3 RFX2 ISCA1 ADAT2 ADCY9 STRBP NABP2 MGRN1 SLC1A2 ZNF425 ITGA1 SNX29 SEPTIN11 BRD9 OSBPL7 PROSER2 CHLSN LOC102724594 ZFP3 ARHGEF18 TMX1 CUEDC1 CCND2 QKI TEX9 ESYT3 EPB41L5 KLHL8 SRGAP3 RSPO2 C3orf52 MPND LURAP1 CACNG8 IGDCC3 ZNF347 SHROOM3 OTULIN KRABD3 ZNF606 DYRK4 TMEM178B TCEA3 ZNF620 PTPRS WBP2NL POU2F2 EIF5A2 PPEF1 KCTD5 TTF2 EGLN3 ADAMTS13 CLEC2L ST8SIA6 ZNF623 WDR55 PDGFB STIM1 RRAD APBA3 KDM3A ZBTB35 BCAN CHFR SLC29A3 ERCC1 KIF21B IFI27L1 REEP1 BAZ2B FGF10 RGL2 MATR3 MRI1 EMC10 CNN3 FRMD4B ATOSA CCDC167 PKD1L1 PRR5L IFT43 PWWP2B MXD4 CLP1 NCOA3 ILDR2 KCNK1 CENPI PRKCB CCDC9 PCDHB12 NEB ZNF334 MRPL23 INPP5K DNMT3A TUFT1 FABP3 ARHGEF11 TRAF3 FOXRED1 PLXNA4 ACSS2 MSRA ST18 CELF6 PTPRN2 PDE1C OGG1 WNT9A TOP3B SLC35G2 RP2 RAB8A SPSB1 ZNF701 SRBD1 ERLIN2 PXK FBH1 TIGD7 TAF12 IRF2 SIL1 JMJD7 SEMA5B FHL2 PLD6 CCDC34 ADGRA1 PRMT8 TMEM144 JRKL GPRIN3 HCFC1 RHBDD1 SGPP2 CDH11 AGPAT3 DLEC1 ACCS RINL ATP6V1E2 GJC1 CSRP2 ADAM11 ZFP62 FAAP20 GRPEL1 CHRNA4 SUV39H2 TINCR PPP1R36 FAM91A1 ERICH2 SAV1 FHOD3 TMEM171 TCEANC ZNF622 SNX8 SLCO4C1 OSBP2 REL TNC WNT2B ZNF69 MTHFSD RACGAP1 AMOT CAPN13 SMCO2 SEC24D TXLNA RHOQ MYT1 SPEG MOBP FAM219A GAN BNIPL NFATC3 SPATS2 PNPLA7 SLC12A3 NKIRAS2 GATAD2A ARL15 ERN1 HECW1 NBDY ECE1 SIRT3 MZF1 ZNF865 DYSF OR2H2 ITGA10 CYP4V2 NPRL3 ZBTB4 ZDHHC13 DNHD1 ASB7 NUDT15 ZNF57 FBXL8 TBC1D2 SYNDIG1 CREB3L1 TAGLN STK32C PDE7B DGKA ATP8B1 TMEM263 CARS1 DLGAP2 MCHR2 RCOR1 CES5A GLP2R PTPRJ BID SH3BGR RAB11FIP1 USP13 VSIG10 CTNND1 LRFN2 ZNF618 KIF1C RALY VILL MYO1B RAB4B NUB1 SKIC8 MOB2 GKAP1 PDZD7 TSSK3 TRIM66 GAPDH SPATA2L CEP89 C6orf58 SLIT1 DCLK1 MGAT1 BICD1 TRIM65 TIPE1 LHFPL3 RIN2 ARGLU1 ARRDC2 ZNF266 ZNF536 SNTG2 CDH8 SH2B1 TMEM161A ACTN4 NUMB PITPNM2 TYK2 PDP2 PHRF1 SPIRE2 FHAD1 GGTLC2 GGA2 NAV2 DAPK3 ANO10 CELF4 TGFB2 AKNA CRAMP1 HS3ST2 ABLIM2 IQGAP1 TEX30 SHISA9 WFDC1 ARHGEF10 NR6A1 RGS20 FLCN NFIC RIPPLY2 C4orf50 RDH13 MACROD1 GPR146 MRPL33 ZNF775 STX17 ITGA9 CAMKMT CAT ENGASE CPA6 TBC1D16 CPLX1 ACTN2 MIPOL1 BHLHE40 TACC3 VANGL1 ADPRHL1 AOPEP PSKH1 MRPS14 LMNA BCAS1 CASZ1 CHST12 SH3BP5 BCL2 GLB1L3 GLIPR1 KNDC1 ADNP2 ALG12 KIF6 PTPN9 FAM193A MCC SLC29A2 KCNC3 TULP3 CACNB4 LAPTM4B CSGALNACT1 PPM1H SLC6A6 GLDC TESK2 RIMS1 BMP2K FRMPD4 CNBD2 KIAA1671 GDPD5 ZC3H3 PPFIBP2 CAMKK2 ATP23 RNF114 CCSER1 HLCS TAFA5 APLF BEND7 DNAI1 FBXO46 SRSF6 RANBP10 PIP5K1B PRSS3 BICC1 KSR2 TBL1X B3GNT2 ANKRD11 ZNF808 PMPCA FFAR4 POMK ZNF493 MVB12B NRIP1 CA10 NTNG2 PAIP2B ACACB ZNF346 ACAD10 SYAP1 STX8 GRIN2A MYOCOS GM2A AFG2A EPB41L4A SCAMP3 SLC6A16 NABP1 NRIP3 NPAS4 MKRN2OS CDKL5 ZNF274 SLC25A23 KLHL25 STAT4 OSBPL3 ZNF678 WWC3 CCDC61 CTIF IL7R NECAP2 CFAP46 GYS1 PDE10A SEMA4A CCDC136 TRIM32 MUC20 RECK MCL1 CACNA2D3 PYROXD2 KDM4C ST6GAL1 ANKRD31 P3H2 PHF19 CLIC5 LZTS3 DESI1 ARL5B NCALD KNOP1 GFPT2 UXT DLG5 TRIO PKD1 PPP2R2B PCDHGA1 TIGD4 ATAD3B PHYH LTBP3 FBXW7 PTCHD1 NDUFA10 OMD NOL4L GABPA PTK7 MGAT5B NID2 ALOXE3 GRM2 CTDSP2 TXNL4A LETM2 CREBZF ENDOV KCNH8 LYRM1 LYPD8 EFCAB6 EPS8 ZNF667 VPS26C DIAPH1 TICAM1 HSPA12A PLBD2 TLCD2 SCFD2 MTUS1 SLC9A9 ATP5PO UVSSA ACTR3C GAS6 TAF4B C3orf62 SASS6 CCDC14 SEPTIN9 TFRC PDRG1 SOCS4 H3-3A NAB1 BRAT1 EXD3 ZNF480 SART1 SIRT6 RB1 CD226 PEX2 CAVIN4 NCR3LG1 GDF11 NEK6 DNMT3B RARA SV2B PXYLP1 ANKRD33B OTUD6B ARMH1 KCNT1 MTERF2 ZNF574 SGSM3 GSTZ1 PYURF TTC7A CABYR DLGAP3 SLC26A3 TCP10L BATF3 SLC35F1 TGFBR1 IMPG2 UNC5D OSBPL2 FBN1 GPR37 NAPEPLD COG4 CFAP57 ERRFI1 LDB2 ATP11A DHRS3 ALG1 CSAD UBTD2 NUDT12 TMEM79 SYTL3 UQCC6 PITPNM3 ZSWIM6 LSMEM1 FAM120B STK40 SUMO2 CORO1C POPDC3 ZNF584 PCDHB4 CLSTN2 APMAP CFAP161 CMIP CBFA2T3 RAD51B VWA5B2 PIGA RCC1 BTN2A1 MYO10 NDUFAF1 ATP13A4 STIMATE KCNQ2 GNL2 TBCD PLS1 LYSMD4 DPYSL4 VIPR2 UNC13B NR1H2 ATF3 SLCO5A1 BIN3 SEL1L2 C5AR1 GP6 LENG8 RNF4 HRH2 RFTN1 FCHO1 MPP3 ADAMTS6 PLEKHA6 CDC14B PARD3B LAMA5 ACP6 TAF4 CACNA1C NR1H3 REC114 SEC14L5 UBE2G2 TMEM39B ATXN1 MIDN JDP2 WNT3 TMEM223 ATAD2 ACTN1 CFAP74 CENPL USP36 RAB33A SIDT2 AKR1C1 ROR2 POLA2 RRP12 P2RX6 HECA MAPK4 RBM47 NUAK1 DDX31 RNASET2 SLC9A1 IL1RAP PLD5 ZNF800 VIPR1 GPR137B FAM168A EXO5 PEDS1 INPP5D IFTAP MAEA FANK1 ENPEP CASP9 NPAS2 PSME4 MRC2 PACS1 PRDM11 CABLES1 EFCAB10 ELL2 TRAM2 SLC18B1 TMEM163 MICAL1 KLHL17 ITIH4 TULP4 KCNS3 ZNF391 NDUFAF6 TRABD MPPED2 YIPF1 SLC25A45 SLCO2A1 ADGRB1 TEX261 GGCX RASGEF1C ASTN2 POC1A CCDC191 RBAK ADORA1 MED26 FRMPD3 TP53BP2 ZNF70 GCH1 TSC22D4 SMIM11 AACS MAP3K1 POLR3D IQSEC1 MCTP2 WDR27 SAMD15 SPART HIVEP1 MANEAL PGCKA1 GPR158 ERI2 HARS2 VARS1 DONSON LRRC75A RUNDC1 ABR BMP1 KCNK6 CCDC175 HSCB PRR14L PTCH1 CDC14A GDPGP1 KATNAL2 MLXIPL EMB MAGI1 GPATCH3 NT5E SEC16A MR1 OTUD7A PLK5 WHR1 BEGAIN NEK11 CYB561A3 ZNF586 AKAP12 ZDHHC18 ENPP2 KRABD2 TPST2 B4GAT1 AXIN1 MGLL PHF8 GRM3 CLIC2 UCK2 SLC10A1 EFCAB8 LOC102724023 GAREM1 B4GALT4 ZNF610 TMEM115 RAI2 OPCML RAB15 SMPD4 KLF11 COA5 NIBAN2 SLC38A8 ASB1 LSM7 IGSF9B COBL SHC4 PDE4A EXTL3 PPP2R2C ESR1 FER1L5 LRIT3 SURF4 DHRSX NGEF MVD EDA NOL3 ZNF91 NCKAP5 IBA57 SRF D2HGDH SIRT2 PRAG1 DAG1 FN3K ZNF101 ZSWIM4 OR14I1 CYBC1 CCDC180 TRAF5 ZBTB7C GRM8 PTPRQ ANKS6 SPRY3 BAZ1A LMF1 ZNF587 NFASC GZF1 NADSYN1 SLC36A1 STK39 JAG2 CCDC28A ARHGAP29 CYTH3 PTPN3 FH ARPC1B IER5L ACSF3 ANK1 FOXK1 BCL2L11 ADCK2 ABL1 PTPDC1 OR2M4 RAD18 TANGO2 TMEM175 ZNF160 TMOD1 SEMA4D AJAP1 PDE8B ZFAT HIPK2 KCND3 LEMD2 PRKG1 MYO18B OXTR PPP1R16A PPM1L PRPS2 ZNF471 KDM1B SLC25A17 TUB TBC1D4 ASTL PITPNA XRCC1 COL26A1 NRBP2 AMOTL2 PFKFB4 SLC25A33 ADCY7 TPCN2 C10orf67 SSH1 CBLN4 GFRA1 TMEM91 PPARGC1B ZNF440 SLC30A1 CTDP1 RGS7 HCFC1R1 NOP2 WDR91 RBM24 WWC1 DPYSL5 KNTC1 EXTL1 ADGRF3 SLC39A11 ANO8 TMEM132C IGF2BP2 PC NUDT2 PARD6G TCEANC2 CDH4 MED8 WDR35 ZNF587B SLC22A13 SND1 PREX1 CTBP2 HIVEP2 CENPO ITGA11 NEK3 HDLBP ZNRF3 SLC2A6 OSTF1 PLPP7 WDR4 CIZ1 CBX4 BRF1 C3orf80 UGT8 ZBTB40 CUX1 GMDS RAI1 TMEM38A ZNF589 L3HYPDH NEURL1 FAM227A ZSWIM3 PRDM2 DENND5A MAPK12 PCDHB14 HIC2 MAN1C1 NPAS1 TEAD4 CTNNA2 PPFIA4 DOK6 PKNOX2 TMEFF1 PDXK CHST15 COL20A1 SNTB2 ZNF460 HHLA1 PTGES3L TACR1 ZBED8 ADCY6 PMEL MYO15A WDR81 PPARD GNB3 MYO1F NHSL1 SLC66A2 ZBTB46 OTOA LMCD1 RHOBTB2 H2BC5 LRRIQ3 NDST1 CAB39L PLA2G4B ADGRA2 KLHL21 BEAN1 N4BP3 GLRX HGF PRKCH DFFB IL36R DAAM2 KDM4B MAOA RAB11FIP4 KLHDC8B NELL1 SCUBE2 MSANTD3 SIRT7 SHC2 RAD9A ATP10D TPRA1 R3HDM2 PLXNA2 P3H3 ZDHHC11 SRPK2 TTC39B RAB43 POLR2F SYNPO2 PRKCG COL5A3 ITK VAMP1 EFNA2 BEND3 ADIPOR2 RFTN2 POM121C SZRD1 ZNF547 FGD4 COL14A1 PKNOX1 SAMD4A ARL9 CACNG2 KIAA1549L BOC GALNT14 SREBF1 DTX2 KCNMA1 CYP27A1 GGT7 CCNB1 P4HA2 ZNF737 ARHGAP20 WDR25 AMDHD2 NCAPH2 QRICH2 ATP6V0E1 TRPM6 RAB40C GCDH NAP1L4 ANKRD13D CLEC16A EVC KCNB2 DNAAF1 RBM14 MEGF11 BTBD19 PARD6B TSHZ2 ZNF81 FAM153A SPTBN4 SLC38A10 GAK KCNMB2 DCAF4 CLK3 GSDMB RNF157 SLX4IP RNF166 NAT9 CHRNA7 TSPAN15 LDLRAD3 SCARB1 DRICH1 SSBP4 PIK3R4 FMNL2 TMEM242 ZNF771 MYO18A TGFA AK3 ZNF609 MBD2 OPA3 DEPDC1B KALRN DCBLD1 DNAH2 GNAL SAMD12 DHX34 JAK3 ANKRD24 KLHDC4 TMUB2 AIG1 CEP83 GML KCNN1 PGM2 TP53INP2 TDRKH CACNA1H FGFR1 SKI SSC4D GABPB2 COL13A1 PLCL2 TMEM131L IDUA MEIKIN EP400 P2RX7 SHANK3 SPTSSB ELAPOR2 OGFOD3 LUZP1 RNF152 GLIS1 ZNF668 SMIM12 LDLR STN1 EZH2 FBF1 IGF1R TRIM41 CTDSPL AP3B2 WDCP PRCP GSN DIMT1 CFAP44 CYB5R5 TAB1 GNA14 C5orf47 GFRA2 CNTROB PRPF38A ADAMTS8 STK32A MCPH1 ZNF776 RANBP3 ZNF730 ZNF670 FAM156A ZNF182 CYB561D1 POLH CPNE9 SYT7 PCDHB13 PHLPP1 ANKRD16 GCNT4 STOX1 VPS37B ZNF79 MLF1 OCA2 TPTE2 SLC35H1 UXS1 PALD1 NECAB2 OIP5 MOV10L1 LRCH1 TRPM4 PWWP2A HEMK1 SH2B2 PRPSAP1 MCU MAML1 APBA1 HMBOX1 SPRED2 CCDC13 PACS2 ZNF418 LYZL4 PUS1 LNP1 LHFPL2 TRIM5 PYY ZUP1 SLCO1A2 BCAT2 TMEM69 NPL EPHB2 SCYL1 PLA2G4A PLCB1 DGKD KLHL29 GALNT17 WASF2 EXT1 PRORP THOC5 TENM4 AGRN XKR9 HAPSTR1 CD276 SEC22C STK38 AMZ1 KCNH4 ANKS1A TICAM2 MUS81 MYCBPAP MNMIP1 ATP1A2 ARL4D MRTFA IRS1 ECD MRPS18C SORCS1 MGAT5 VAMP8 SLCO4A1 IER2 AHRR SNRPG
Column: ALZ-21-e70012-s021.xlsx-S24_AD_PD_Exc9_DEGs-Table_S24_AD_vs_PD_Exc9_cluster_DEGs

Genes (913): CELSR2 ARL8A SMIM14 GSTP1 SSB RPS11 RPLP1 SFRP1 TRAM1 ACTG1 ITGB8 ZFPM2 MIPOL1 CRBN ARL15 MRFAP1 TOMM20 XRCC5 TPPP ATP5IF1 SKP1 ZC2HC1A CGGBP1 BRD3 EPB41L5 NAPB ANLN TMT1A DSCAM RPS3 BNIP3 CBLB KDM5C JAK1 SERF2 LNPEP PSMA7 PAFAH1B2 RPL4 STMN1 ADIPOR2 DPY19L4 AHSA1 KCNMA1 WDR48 NEDD8 CNNM3 PPP2R1A SERBP1 TAF7 RHOA RAC1 DEK FSCN1 RPL38 PPM1K EVI2A UBQLN2 TMEM33 ARL5A EIF4H LAMTOR1 CAPZA2 PPIL4 RER1 CC2D2A PRKD3 RAB9A BEX2 CRIPT SUMF1 SRP9 CLPTM1 CYFIP2 RNPC3 VAPA PGK1 SNX3 FBXO33 CHSY3 ZDHHC9 NOL7 RPL19 PCDH10 PJA2 ZNF512 PSMC2 PPA1 PEPD DSTN TIMP2 BCL2 GPRC5B SVIP SLC25A3 DHCR24 SLC2A13 CIAO1 COX5B NDUFB8 MIF RAP2A SIK2 HEPN1 ATP6AP2 ENO2 HACD2 NRG3 SDHB ZNF652 PTPRM AAMDC TTC1 RPL10 ARAP2 MUSK ERCC6 CRB1 CSMD1 EGLN1 PPIA PSMB1 RBM4B RMND5A PRNP RNF20 KIF19 RNASEK ACTR2 CALM3 DNAJA1 SNX24 SUN2 CEP120 ATP6V1E1 CLOCK RPS8 RPL3 SRGAP1 APBA2 RBBP7 CDK14 RPS2 TMEM59L PPP3CA USF2 H1-10 DYNC2H1 ERMN MAML2 SYP RALYL SNRNP48 PSMD4 RPL6 MAP2K2 MRE11 KLHDC2 ITM2B EIF4ENIF1 UBC WASL ITPR1 AUH AZIN1 RALGAPA2 ATP5MC2 PPM1G RPL13 WWTR1 MTA3 GABARAPL2 SLITRK1 OPTN AFG2A PIK3C3 LTBP3 HINT3 YPEL3 HNRNPLL WDR82 RSBN1 PDK4 BMP2K MMS22L SELENOP SMC3 CLPX USP11 SOX8 ATXN7L3B SBNO1 CLTC CXXC4 ITPR2 FOXO3 NKAIN2 SNRPN FAM91A1 CBX6 ODF2L RARS1 SLC1A3 SOD1 RAD17 PRKD1 NCDN MED13L MOBP MAP2K7 SGCE DLGAP1 DAZAP2 KCTD3 PLAAT3 SWT1 FOXP1 TXNRD1 ZFX YWHAH AFF1 FIS1 RAB2A ARFGAP2 TMSB10 HSPA2 GSTO1 KATNAL1 CERS2 ZFP36L2 PARK7 CLCA4 EIF1 PURA ST13 COX6C ACVR2B JMY CASTOR2 SAV1 SMURF2 TMEM123 RPL11 PFDN2 PITHD1 PNRC1 MXD1 STAG1 ERBB3 GALNT13 LRRC58 EVI2B USP7 USP10 DBI DIPK2A PAIP2 ERGIC2 VGLL4 C11orf58 ATP5MJ NEGR1 DPF2 SPCS1 TMSB4X OLIG2 BBS2 SLC48A1 TMA7 AASDHPPT USP22 KCNK1 FAM171B ZNF358 LDHB IST1 CDK19 CLTA EEF2 RPLP0 UBE2R2 RPS9 TUBA1A PIGC PCSK1N FANCB PCBP3 XRCC6 TM2D1 AGO4 PRPF8 CDH8 ABHD17A SRD5A3 RPL36 GLUD1 TBL1XR1 CAP1 CD9 MAPK8IP1 CCT4 IQCK DBNDD2 BTF3 RPS7 ARPC1A LAMTOR4 ACTR1A WRNIP1 SNX25 RASGEF1B RALBP1 DNAJC7 ANXA5 MACO1 COPE RPS27A COX6A1 LHFPL3 CNBP UBB VPS35 RMC1 ATP6V1D USP39 NDUFS5 LRFN5 TRIM13 EIF1B RAB11B NDUFV1 TSC1 PPP1CC NDUFS7 ATP6AP1 CHCHD2 PCM1 TRIM23 CLDN11 GABARAP SPTBN4 ARL2 XPO7 CACNA1C RPL32 LAMP1 GPX4 QDPR ARL6IP5 PIP4P2 SLC6A8 FAIM2 FYRD1 AKT3 CD63 CHMP5 PEBP1 CA2 DGKB FIGN BEX4 CREBL2 RPL29 ARPP19 ART3 OPCML METTL25 DYNLRB1 MAN2A1 ARMC8 TSC22D1 SET PPP1R14A FTL JUND CNP RNASE1 ABCA6 PPP2CA TPD52 SRP72 BCAP29 EIF2A RASSF8 RPS20 EIF1AX COXFA4 WDR19 NMNAT3 PIK3R1 DYNLL2 UBXN7 CSNK1E RAB5B EPS8 ATP5MG CLSTN1 CCSER1 AKNAD1 DOHH SBDS ENO1 SERINC1 CNOT7 CDC42EP1 SPCS2 NINJ2 MAPRE3 PEA15 FRYL SYNGR2 DHX40 ZBTB7A RPL8 RPL34 ASXL1 PLPP4 PRKCI ATRNL1 GET1 ATG13 CENPP CBR1 RPL13A CDC50A TMPO FBXL3 RPLP2 PRKAR1A CLIP3 GRIA4 CDH18 RBL1 MAP1LC3B ITGB4 RAB5C PLP1 BSG RGCC TRHDE HNRNPUL1 CEP162 PTGES3 MYH11 PPM1D ACAT1 POU3F2 MORF4L1 CDKN1C CADM1 ZFAND5 MTCL2 B2M AMFR ARF1 ZNF521 GCSH GUK1 NUCKS1 TCP1 KTN1 CFL1 NPTXR DLG5 TOMM70 PGRMC2 RPS29 PHF11 RHOG BROX PGRMC1 TMEM50A KLHL24 STAT5B RPSA RPL7A SGPL1 TMEM167A MED23 RTN1 PTMA CEP78 VPS4A RPS14 TMED7 ARL2BP NDRG2 CKB NACAD GRB2 DLGAP2 HAUS6 SNX2 TLE5 XRRA1 NBEA TXNDC16 DUSP7 CCT5 NCAM2 RAB14 YWHAE OLIG1 CREBRF LMO4 TGOLN2 PRRC2A KIRREL3 SSX2IP DSTYK CYBRD1 TUBB4A GAB1 MTPN CCDC47 PLEKHB2 COX4I1 SUPT16H EXOSC6 PIK3CA LDLRAD3 PARD3B ACTB MT3 CFAP97 RPS6KA5 THRA UQCRB EIF2AK2 AHCYL1 KANSL1L RPL41 RPS23 CAMK2D RPS27L ATOX1 TMBIM6 PSAP HIF1A NACA GPR37 NGRN TBC1D14 PAQR4 RBM23 CXXC5 EIF5 SUMO1 RPS6 LYRM7 PSMD12 GLTP HIPK1 FTH1 AGAP4 SAR1B SCARB2 ORC4 PLEKHB1 MYO10 YWHAB GORASP2 FKBP8 MICU1 SERINC3 AK5 RELN ZC3H15 CAV1 CLU RPL28 ALDH6A1 GIT1 AMER2 TSPYL1 SLCO1A2 SELENOT NDUFC2 ATP6V0B TFB1M TTLL7 ABAT COMT STX12 FEM1B TENM2 GNAI2 RPL37 ARRDC3 GUCY1A2 SLC30A4 WWOX WWC2 SLC22A17 PPIB ATP6V1B2 NIN TSPAN3 RPS24 CSRP1 PAIP1 MOB3B ARL6IP1 HIBADH GLCE PRDX1 ATP10D BOK APLP1 GTF2B ARRDC2 AP1S2 APOD RPL18 TTYH1 HMGN2 PMP22 BUB3 PPP3CB HINT1 ALDH7A1 SELENOW CTDSP2 BAIAP2L2 JUP JADE1 AP2A1 RNF103 TCF12 RACK1 BTD ERO1B IRF2BP2 PCBP1 MYRIP NUP153 CALM2 DDX6 UBA52 MLF2 VXN CDKN1B RPL26 APOO PSIP1 ZHX3 RUNX1T1 VCP GRSF1 RPL35A CHMP4B DOCK7 CDIN1 RHOBTB3 PSMB5 MARCKSL1 FDFT1 TNRC6B AP2M1 SPIDR XKR6 ST6GALNAC3 PRKX YY1 RALA LANCL1 FRMPD4 GGCX PIN4 RPL30 SSR1 XPR1 IP6K1 TLE4 ZBTB44 LMAN1 NUCLEOLIN AMOTL2 LGR4 SGCB ATP6V0D1 KHDRBS3 RPL14 VPS4B KALRN PCMTD1 ABCA1 TBC1D23 DCBLD2 TOB1 CTSD BEX1 PDE7A CUL4B RPS16 GDI1 H3-3B MID1IP1 RETREG3 NDUFA13 CEP128 SALL1 RFTN2 VPS26A FAM149B1 RAB21 YWHAG KLHL28 EHBP1 ELK4 PSMA3 TMED10 CTSL GPHN NICOL1 DPY30 SEC62 STAG2 CD81 RB1CC1 CAT HSP90AB1 LGALS3BP DYNLL1 UBE2I RPS19 WBP2 TMEM59 SCD CDC42 RHOB UBE2B TMEM151A SLC35A1 ATP5F1E HSPA9 KHSRP MYL6 RPL15 CLCN6 CRIM1 TMX4 CMAS PPP1R9A MAP4K5 TBCB VCPIP1 ACER3 CSRNP3 OAZ1 WDTC1 RPL21 KIF6 TMPRSS5 CBX3 KLHL8 HARS1 GCNT1 UHMK1 PTCH1 PITPNB TALDO1 CCNI SSBP3 SUB1 LARP7 GTF2F2 SPP1 TUBA1B PHLDA3 NAA50 NARS1 ADAMTS19 FMNL3 FBXO3 ARL8B ELOVL1 RPS12 NEDD4L FUS BEX3 KLF13 DCP2 HNRNPK CANX BBX HNRNPA0 PABPC1 HNRNPUL2 GALNT7 FAU TSC22D4 EFCAB14 MSL1 ARPC5 GKAP1 ATP6V1G1 CTSF IRS2 SSBP2 SRP14 CNTN3 SC5D PKM MBTD1 RPL5 CTNNB1 KCNMB4 DCTN2 ATXN3 AGBL4 CYLD C5orf24 PLEKHA7 NAPA FAM199X HSPA8 ATL1 KIF2A CACYBP HSP90AA1 GTF2A1 MITF PPP2R2C VEZF1 MRPL19 NUDC RO60 CALM1 RPL23A CNTN2 LGI3 CELF2 BRWD3 PTTG1IP ATP5F1B PEG10 NFKBIA VAMP2 ATP6V0C VWA1 NBEAL1 CHPT1 GAPDH AMD1 BHLHE41 TAX1BP1 NEK7 USP8 RPL17 TXNIP KIN PHGDH SCOC REEP5 SRGAP2C WIPI2 NUDT21 DDIT4 LAMP2 HDAC2 ATN1 GPM6B OAZ2 MAGI1 DDX18 FUT9 RPL35 RTL8C FBXL20 SCRN1 SLC35A5 FBXO34 FKBP1A KLF9 SLC44A1 H2AZ2 RABAC1 API5 TMEM106B ABCD3 PPP2R5A CLDND1 CRYAB RBFOX1 RPL27A FKBP4 DCC EEF1A1 CHRM3 REXO2 EDIL3 RETREG2 EPHX1 EIF4A1 SARAF YIPF6 OMG GPS2 GULP1 RPS25 RPS15 ERH C18orf32 RAD21 DPYSL2 TPT1 MAPK8 NKX6-2 ARPC3 PIAS1 SYNE1 USP47
Column: ALZ-21-e70012-s023.xlsx-S25_AD_PD_Oligo1_DEGs-Table_S25_AD_vs_PD_Oligo1_cluster_DEGs

Paper: PMC12061851 (part 4 of 5)
